Gene lists read by software from the paper's tables and supplementary files (Rummagene). Names were converted to human gene symbols, whatever the organism studied; row order is not kept.

Genes (6): CCR7, CCR9, CD4, CD8A, ITGAE, PTPRC
Column: media-1.pdf-140-Marker
Caption: received two doses of BNT162b2 or mRNA1273 and had no history of SARS2 infection (**Fig. S1**)

Genes (12): CCR5, CCR7, CCR9, CD14, CD4, CD69, CD8A, CXCR4, IL7R, ITGAE, PTPRC, TNFRSF9
Column: media-1.pdf-141-Marker
Caption: received two doses of BNT162b2 or mRNA1273 and had no history of SARS2 infection (**Fig. S1**)

Paper: PMC9536058
